Source: Rummagene, which extracts columns of genes from supplementary tables. Genes are given as human symbols even where the study used another organism, and not in the table's order.

Genes (8): C20orf203 GATA1 NYX POM121L12 SLC22A25 SLC4A1 SPRR4 ZNF843
Column: 1471-2105-15-S6-S6.nxml--symbol
Caption: correction. The 35 most significant genomic regions from this GPEA are shown in Table **4**  Chromosomal neighborhood-induced GPEA and GO analysisRECQL4HOXA9, HOXA11, HOXA13, JAZF1HOXA9, HOXA11, HOXA13BCL3, CBLCERBB2,RARATP53MTCP1MUC1HOOK3DAXXWAS, GATA1, TFE3TSC2MLLT3LASP1, ERBB2WHSC1L1, FGFR1ASPSCR1SSX1, WAS, GATA1, TFE3

Genes (10): ASPSCR1 DAXX HOOK3 MLLT3 MTCP1 MUC1 RARA RECQL4 TP53 TSC2
Column: 1471-2105-15-S6-S6.nxml--census

Paper: PMC4158620
